Source: Rummagene, which extracts columns of genes from supplementary tables. Genes are given as human symbols even where the study used another organism, and not in the table's order.

Genes (8): C1QBP, IFI16, MYH9, PML, SP100, TUBA1A, WDFY1, ZC3HAV1
Column: NIHMS1809005-supplement-3.xlsx-TableS2B-Unnamed_0
Caption: of detection in Figure 2 and as mean-normalized abundances in Figure S5, see also **Table S2**

Paper: PMC9245836
